Source: Rummagene, which extracts columns of genes from supplementary tables. Genes are given as human symbols even where the study used another organism, and not in the table's order.

Genes (75): AFF4, ANKRD17, APC, ARID2, ARID4A, ASH1L, ATE1, ATF2, ATG2B, ATRX, BDP1, BLTP1, BOD1L1, CCNT1, CFAP97, CHD6, CLCN3, CLOCK, CREBRF, DDI2, DENND4C, DMXL1, DNAJB14, DPP8, ERCC6L2, EXOC6B, GCC2, GIGYF2, GOLGB1, GTF2A1, HECTD1, IL6ST, KDM3B, KLHL11, KLHL28, LATS1, LCOR, LMBRD2, LNPEP, MBD5, MINDY2, N4BP2, NF1, PHC3, PIK3C2A, PREPL, RAPGEF6, REST, RNF111, SCAF11, SKIC3, SLX4IP, SMARCAD1, SPG11, TAOK1, TCP11L2, TOGARAM1, TRIM44, TRIP11, TTBK2, UBR1, UHMK1, USP8, UTP14C, WDFY3, ZBTB37, ZKSCAN1, ZKSCAN8, ZNF510, ZNF585B, ZNF619, ZNF678, ZNF791, ZNF81, ZNF827
Column: fonc-10-578963.nxml--Correlated_Gene
Caption: genes were used as intersection to build a set of 76 common co-expressed genes (**Table 3**)  76 common co-expressed genes of METTL14 and ZC3H13Spearman’s CorrelationAFF4ANKRD17APCARID2ARID4AASH1LATE1ATF2ATG2BATRXBDP1BOD1L1CCNT1CFAP97CHD6CLCN3CLOCKCREBRFDDI2DENND4CDMXL1DNAJB14DPP8ERCC6L2EXOC6BGCC2GIGYF2GOLGB1GTF2A1HECTD1IL6STKDM3BKIAA1109KLHL11KLHL28LATS1LCORLMBRD2LNPEPMBD5MINDY2N4BP2NF1PHC3PIK3C2APREPLRAPGEF6RESTRNF111RSC1A1SCAF11SLX4IPSMARCAD1SPG11TAOK1TCP11L2TOGARAM1TRIM44TRIP11TTBK2TTC37UBR1UHMK1USP8UTP14CWDFY3ZBTB37ZKSCAN1ZKSCAN8ZNF510ZNF585BZNF619ZNF678ZNF791ZNF81ZNF827

Paper: PMC7757663
